Paper: PMC12692042
Gene lists read by software from the paper's tables and supplementary files (Rummagene). Names were converted to human gene symbols, whatever the organism studied; row order is not kept.

Column: foods-14-04037.nxml-Table_1-Primer
Genes (6): BDNF CREB1 GAPDH IL6 NGF TPH1
